Gene lists read by software from the paper's tables and supplementary files (Rummagene). Names were converted to human gene symbols, whatever the organism studied; row order is not kept.

Genes (14): AHR, ALB, AR, CASP3, CAV1, CYP19A1, CYP1A1, CYP1B1, ESR1, ESR2, NR1I2, PPARG, SIRT1, TNF
Column: ijerph-13-00373.nxml--Target
Caption: **Table 4**  Common targets to CTD and HITCYP1A1CYP1B1CYP19A1ARESR1ESR2NR1I2PPARGTNFALBAHRCASP3CAV1SIRT1

Paper: PMC4847035
